Paper: PMC6531363
Source: Rummagene, which extracts columns of genes from supplementary tables. Genes are given as human symbols even where the study used another organism, and not in the table's order.

Column: v1.xml-Table_2-Modern
Genes (12): CCL11, CCL17, CCL2, CCL25, CCL3, CCL4, CCL5, CCL8, CX3CL1, CXCL1, CXCL12, CXCL9
